Source: Rummagene, which extracts columns of genes from supplementary tables. Genes are given as human symbols even where the study used another organism, and not in the table's order.

Genes (18): HBD, RPS12, RPS17, RPL34, KRT2, KRT77, KRT1, KRT10, RPL24, HBG1, RPS28, KRT6A, FLG2, SLC2A1, KRT5, KRT14, KRT6B, PRDX2
Column: 415_2024_12744_MOESM2_ESM.xlsx-Tabelle1-Unnamed_1

Genes (36): PIP4P2, SACM1L, RSU1, CHMP6, CMIP, TPM1, TMEM167A, PDCD6, SNCA, MAPRE2, ARHGAP18, RAB6A, F5, TJP2, SRI, DMTN, GP1BB, ROCK2, TPM4, MYLK, UQCRQ, SORT1, UCHL5, ESAM, SPARC, NRGN, EMILIN1, TPM3, SNX12, APOA1, PTPN1, CISD2, GNAZ, COX6C, CD226, PF4
Column: 415_2024_12744_MOESM2_ESM.xlsx-Tabelle1-Unnamed_5

Paper: PMC11649756
